Paper: PMC8748827
Gene lists read by software from the paper's tables and supplementary files (Rummagene). Names were converted to human gene symbols, whatever the organism studied; row order is not kept.

Column: 41398_2021_Article_1776.nxml--UCSC_RefGene_Name
Caption: rank-based mixed regression models to each CpGs. After correction for multiple comparisons with FDR, 1**2**  Identification of novel epigenetic loci associated to AN and results of the exploratory analysis in the validation cohortFCHO1–JAM3ZER1LMNAUBAP2LPPP2R2CSYNJ2CHST1TUBA1A
Genes (9): FCHO1 ZER1 TUBA1A SYNJ2 CHST1 PPP2R2C JAM3 LMNA UBAP2L
